Source: Rummagene, which extracts columns of genes from supplementary tables. Genes are given as human symbols even where the study used another organism, and not in the table's order.

Genes (8): BDNF IL17A IL1B IL3 IL6 IL7 MMP13 TNFSF11
Column: 41375_2018_Article_61.nxml--Unnamed_2
Caption: have been described to be involved in MM bone disease are listed in Table **2**  Mechanisms involved in MM bone disease and therapeutic potentialsFactorsRANKLMIP-1α/ MIP-1βSDF-1IL-3IL-6TNF-αBDNFIL7IL-17AIL-1DcR3MMP-13

Paper: PMC6035148
